Source: Rummagene, which extracts columns of genes from supplementary tables. Genes are given as human symbols even where the study used another organism, and not in the table's order.

Genes (24): CCL2, CCL27, CCL5, CCL7, CSF1, CSF3, CXCL1, CXCL9, HGF, IL10, IL13, IL16, IL17A, IL18, IL2, IL4, IL5, IL6, IL7, IL9, KITLG, MIF, TNFSF10, VEGFA
Column: jogh-12-05010.nxml--Cytokines
Caption: linkage disequilibrium clumping and data harmonization, 8 independent variants remained for further MR analysis (**Table 2**)  MR analysis results of critically ill COVID-19 to 41 cytokines directionCTACKbNGF†VEGFMIFTRAILTNFbTNFaSDF1aSCGFbSCFIL16RANTESPDGFbbMIP1bMIP1aMIGMCSFMCP3MCP1IL12p70IP10IL18IL17IL13IL10IL8‡IL6IL1raIL1bHGFIL9IL7IL5IL4IL2raIL2IFNgGROaGCSFFGFbasicEotaxin

Paper: PMC8934535
